Paper: PMC12165863
Source: Rummagene, which extracts columns of genes from supplementary tables. Genes are given as human symbols even where the study used another organism, and not in the table's order.

Column: 41588_2025_2172_MOESM7_ESM.xlsx-Fig_2a-Gene; 41588_2025_2172_MOESM7_ESM.xlsx-Fig_2f-Unnamed_0
Genes (7): ATXN7 HTT ATN1 AR ATXN1 TBP ATXN2

Column: 41588_2025_2172_MOESM7_ESM.xlsx-Fig_2d-Gene_name
Genes (105): B4GALNT4 NUMBL SCAF4 PLA2R1 BHLHE22 MIDEAS SNAPC4 TNRC6B MAML2 SMO RAI1 DCHS1 MMEL1 IRS1 FMN2 EP400 MED15 CELF3 SCUBE2 FOXP2 KRT76 PTH2 ARID3B BRI3BP JCAD FOXJ2 IRF2BPL ATXN2 AR NCOA6 ATXN3 NRG2 LRCOL1 LRRC59 ADAMTS2 TMCC1 ZNF384 HTT BRDT IRF9 POU6F2 ST6GALNAC5 CHRNA3 MAGI1 TNS1 TNFSF9 POLG NOTCH4 KCNN3 GDF10 ZMYND8 ATXN1 SREBF2 LTBP3 PASD1 MEF2A AFF3 ADAMTS8 ATXN7 TBP ZNF395 NCOR2 MLC1 ATN1 ARID1B LRP5 NCOA3 DLX6 C9orf43 MED12 SALL1 ARID1A PRDM10 TAS1R1 MCC USF3 MAML3 ZFHX3 TENT4B DNER PACS1 SUPT20HL1 TMEM229A TM9SF3 E2F4 JPH3 NALF1 VCF1 TSC1 MLLT3 SCARF2 HCRT TNRC18 RPL14 FBXO11 BCL6B GHDC MAMLD1 NUCB1 MPRIP MN1 KMT2D SMARCA2 YIPF2 EFNA3

Column: 41588_2025_2172_MOESM9_ESM.xlsx-Fig_4h-Unnamed_0
Genes (34): TTLL6 DKC1 AP3D1 RBBP6 FAM177A1 OPRL1 PPRC1 MICAL3 CD93 ARIH2 PKP4 SLC6A19 TAOK2 OTOF RBM33 WDR3 EIF3D RIPPLY1 SEMA4D ARL6IP4 CREBRF TRPM5 BOD1L1 FAM13B NEUROD4 KAT6B TECPR2 DNTTIP2 SYNE4 TMIE ARFGEF3 SSR1 KNOP1 GTF2E1
